Paper: PMC12545983
Gene lists read by software from the paper's tables and supplementary files (Rummagene). Names were converted to human gene symbols, whatever the organism studied; row order is not kept.

Column: 40203_2025_450_MOESM1_ESM.xlsx-S2-Unnamed_0
Genes (1814): AAMP ABCA13 ABCE1 ABCF1 ABCF3 ABHD10 ABHD13 ABHD18 ABITRAM ABLIM2 ABRACL ABT1 ACD ACER1 ACLY ACO2 ACTMAP ACTR10 ACTR6 ADAT2 ADCY7 ADD3 ADH5 ADNP2 ADPRM ADTRP AEN AFF2 AGGF1 AHCY AHCYL1 AHDC1 AIF1 AIFM1 AK6 ALG10B ALG2 ALKBH3 ALKBH7 AMOTL1 ANAPC15 ANAPC16 ANGEL2 ANKMY2 ANKRD10 ANKRD12 ANKRD17 ANKRD2 ANKRD20A1 ANKRD46 ANKRD49 ANO6 ANO8 ANP32E ANXA1 AOPEP AP1G2 AP1S2 AP3D1 AP3S1 AP4M1 AP5M1 APC APIP ARCN1 ARGLU1 ARHGAP21 ARHGAP35 ARHGAP5 ARHGAP6 ARID1B ARID2 ARID4A ARID4B ARL6 ARL6IP1 ARL6IP5 ARMC10 ARMCX5 ARNT ARPC2 ARPC3 ARSB ARV1 AS3MT ASB6 ASNSD1 ATAD1 ATAT1 ATF1 ATF2 ATF4 ATF5 ATG12 ATG2B ATG3 ATG4A ATG5 ATL2 ATP23 ATP5F1C ATP5MC3 ATP5ME ATP5MF ATP5MG ATP5MJ ATP5MK ATP5PB ATP5PO ATP6V0C ATP6V0E1 ATP6V1D ATP6V1E1 ATP6V1G1 ATRAID ATXN10 ATXN2 ATXN2L B2M B9D1 BAG5 BBS10 BCAS2 BCL10 BCL2A1 BCL2L12 BCL2L2 BCL9 BCL9L BCOR BDH2 BET1 BEX2 BFAR BIRC2 BIRC3 BIRC6 BKGD BLOC1S1 BLOC1S2 BLOC1S6 BLTP2 BLTP3A BLZF1 BMI1 BOD1 BORCS7 BORCS8-MEF2B BPI BPNT1 BRAT1 BRCC3 BRD3OS BRD7 BRF1 BRK1 BRME1 BRPF1 BTBD2 BTBD3 BTBD8 BTBD9 BTF3L4 BZW1 BZW2 C10orf88 C11orf58 C11orf71 C12orf57 C14orf119 C15orf61 C19orf18 C19orf53 C1D C1GALT1C1 C1QBP C1orf198 C1orf52 C21orf91 C2orf76 C3orf38 C4orf46 C5orf24 C7orf25 C8orf76 CABLES2 CALM2 CAMLG CAMP CAMTA2 CAPN1 CAPN12 CAPN9 CAPNS1 CAPZA1 CAPZA2 CARHSP1 CARMIL3 CASP3 CASP8 CASP8AP2 CBX3 CC2D1A CC2D2B CCAR2 CCDC112 CCDC126 CCDC152 CCDC159 CCDC186 CCDC25 CCDC59 CCDC82 CCDC90B CCDC97 CCDC9B CCNB1IP1 CCNG1 CCNJ CCNQ CCNT2 CCT2 CCT4 CD164 CD3D CD47 CD48 CD52 CD68 CD69 CDC26 CDC37L1 CDC40 CDC5L CDIP1 CDK1 CDK13 CDK2AP1 CDK5R1 CDKN2AIP CDPF1 CEBPG CEBPZ CENPE CENPQ CENPT CEP135 CEP162 CEP20 CEP250 CEP57 CEP85L CETN3 CFDP1 CGRRF1 CHCHD1 CHCHD2 CHCHD4 CHCT1 CHD8 CHML CHMP1B CHMP2B CHMP4A CHMP5 CHRNE CHTOP CHURC1 CIAO2A CIAO2B CIDEB CISD1 CKAP5 CKLF CKLF-CMTM1 CLCN5 CLEC2B CLEC4A CLIC1 CLIP2 CLK1 CLK4 CLN3 CLNS1A CLSTN1 CLTC CMPK1 CMTM2 CMTR2 CNBD2 CNBP CNDP2 CNIH1 CNOT1 CNPY2 COA4 COA6 COA8 COASY COL22A1 COMMD2 COMMD3 COMMD6 COMMD8 COPA COPB1 COPS2 COPS3 COPS4 COPS5 COPS8 COPS9 COQ10B COX11 COX14 COX16 COX17 COX18 COX4I1 COX6A1 COX6C COX7A2 COX7A2L COX7B COX7C COXFA4 CREB3 CRIM1 CRISP3 CRLS1 CS CSE1L CSF1R CSMD2 CSNK1G3 CSRNP2 CSTA CSTPP1 CTC1 CTCF CTNND1 CTNS CTSA CTSG CTU2 CUL2 CUL5 CUL7 CUL9 CUTC CWC15 CWC22 CWF19L1 CX3CR1 CXCL8 CXCR4 CXXC1 CYFIP1 CYP2A7 DARS1 DBI DCAF1 DCAF7 DCPH1 DCTN1 DCTN2 DCTN6 DCUN1D4 DCUN1D5 DDT DDX19B DDX23 DDX39B DDX50 DEDD DEFA1 DEK DENR DESI2 DGCR6L DGUOK DHRS1 DHX29 DHX38 DIAPH1 DLD DMAC1 DNAJA1 DNAJA2 DNAJB4 DNAJB9 DNAJC14 DNAJC15 DNAJC21 DNAJC8 DNM3 DNMT1 DNPH1 DNTTIP2 DORIP1 DPAGT1 DPH3 DPM1 DPPA4 DPY30 DRAM2 DSEL DSN1 DUT DYNC1H1 DYNC1I2 DYNC1LI1 DYNLRB1 DYNLT3 DYRK4 EAPP EDC4 EEF1A1 EEF1B2 EEF1D EEF1E1 EFCAB5 EFCAB6 EFTUD2 EGFL7 EID1 EID3 EIF2A EIF2B4 EIF2S1 EIF3E EIF3F EIF3I EIF4A2 EIF4B EIF4E EIF4ENIF1 EIF4G1 EIF5 ELAC1 ELAVL1 ELMO2 ELMOD2 ELOA ELOC ELP6 EMC1 EMC2 EMC6 ENG ENSA ENY2 EOLA1 EP400 EPHA1 EPM2AIP1 ERAP1 ERC1 ERGIC2 ERH ERLEC1 ERMP1 ERV3-1-ZNF117 ESCO1 ESD ESF1 ETAA1 ETFA EVI2A EXOC1 EXOC3 EXOC3L2 EXOC4 FAM114A2 FAM168A FAM168B FAM204A FAM222B FAM228B FAM229B FAM32A FAM76A FAM76B FAM89A FANCB FANCI FASN FASTKD1 FAU FBL FBXO22 FBXO30 FBXO48 FBXO5 FBXO8 FCF1 FCHSD1 FCRL4 FGFR1OP2 FHIP2B FHOD1 FICD FIGNL1 FKBP3 FKBP7 FLNA FLT3LG FMC1 FNBP1 FNTA FNTB FOXK2 FOXQ1 FPGT FRG1 FSAF1 FTO FTSJ3 FUOM FUS G2E3 GABPA GALNT1 GALNT11 GAPT GBF1 GEMIN6 GEMIN8 GET4 GGCT GGPS1 GIMAP2 GIMAP7 GIN1 GINM1 GKAP1 GLG1 GLIPR1 GLOD5 GMDS GMFB GMFG GNE GNL1 GNL2 GNL3 GNPDA1 GOLGA4 GOLIM4 GOLM2 GOLT1B GON7 GOPC GP1BA GP6 GPBP1 GPR52 GPR65 GPS1 GREM1 GRPEL2 GSKIP GSTO1 GTF2A2 GTF2B GTF2E1 GTF2F2 GTF2H5 GTF3A GTF3C3 H1-3 H2AC7 H2AZ1 H4C12 H4C16 H4C2 H4C3 HAAO HAGHL HAT1 HAUS1 HAUS2 HAUS3 HAUS6 HAX1 HBS1L HCFC1 HDAC2 HDGFL2 HEATR1 HEBP2 HELZ HENMT1 HERC1 HERC2 HIGD1A HILPDA HINFP HINT1 HINT3 HMGB1 HMGB2 HMGN3 HMGN4 HMMR HNRNPA1 HNRNPAB HNRNPC HNRNPH2 HNRNPM HNRNPU HOXB3 HSBP1 HSCB HSD17B6 HSP90AA1 HSPA13 HSPA8 HSPE1 HTT HUS1B HUWE1 HYOU1 ICOS IDH2 IDH3B IDH3G IDI1 IER3IP1 IFNGR1 IFT140 IFT20 IFT57 IFT70A IFT74 IFTAP IGBP1 IKZF2 IL18BP IL2RG ILK IMPA1 IMPACT ING2 ING3 ING4 INO80B INO80C INSIG2 INTS10 INTS11 INTS13 IPO11 IQCB1 ISYNA1 ITPR2 IZUMO4 JAK1 JAM3 JKAMP JMJD8 JRKL JTB KANSL2 KANSL3 KAT14 KAT5 KBTBD6 KBTBD8 KCNK1 KCTD2 KCTD20 KDM2B KGD4 KIAA1143 KIAA1586 KIF13B KIF15 KIF18A KIF20B KIF9 KIR3DL2 KLHL28 KLHL7 KLHL9 KMT2A KMT2C KMT2E KPNA1 KPNA5 KRABD5 KRCC1 KTN1 KYAT3 LAMTOR3 LAMTOR5 LAPTM4A LARP7 LATS1 LBX2 LCA5 LCORL LDHB LEMD3 LENG1 LIG4 LIN52 LIN7C LIN9 LIPN LLGL1 LMBRD1 LNPEP LOC102723728 LOC107986346 LPCAT3 LRIF1 LRR1 LRRC32 LRRC37A LRRC40 LRRC42 LRRCC1 LRTM3 LSM1 LSM3 LSM5 LSM6 LSM7 LSM8 LTAP1 LTV1 LY96 LYPLAL1 LYRM1 LYRM2 LYRM7 LYSET LYSMD3 LZTFL1 MACROD1 MAD2L1BP MADD MAFF MAGEH1 MAGOH MAIP1 MANEA MAP4 MAP9 MAVS MBIP MCEE MCM3AP MCM9 MDH1 MED1 MED10 MED14 MED17 MED21 MED30 MED31 MED4 MED7 MEF2B METAP2 METTL14 METTL18 METTL23 METTL25 METTL4 MFF MFSD12 MFSD6L MGST2 MIA MIB2 MICOS13 MICU2 MIER1 MIER3 MINDY3 MINK1 MINPP1 MIOS MIS12 MIS18BP1 MITD1 MKKS MKRN3 MLF1 MLH3 MMADHC MOB4 MORC3 MORF4L1 MORF4L2 MPHOSPH6 MPL MPLKIP MRFAP1L1 MRPL1 MRPL11 MRPL13 MRPL14 MRPL15 MRPL17 MRPL2 MRPL21 MRPL24 MRPL27 MRPL3 MRPL30 MRPL32 MRPL33 MRPL35 MRPL39 MRPL45 MRPL47 MRPL48 MRPL50 MRPL57 MRPL58 MRPL9 MRPS10 MRPS15 MRPS21 MRPS31 MRPS33 MRPS35 MS4A6A MSN MT-CO1 MT-CO2 MT-CYB MT-ND4 MT-ND4L MT-ND5 MT-ND6 MTDH MTERF1 MTERF3 MTLN MTREX MTRF1 MYCBP2 MYL12A MYL12B MYL6 MYLK MYNN MYOCD MYOCOS MZT1 MZT2A MZT2B NAB1 NAB2 NACA NAE1 NAP1L1 NAP1L4 NAPG NARS2 NAT1 NAV1 NCAPD3 NCBP2AS2 NCKAP1L NCOR1 NDUFA1 NDUFA5 NDUFA7 NDUFA9 NDUFAB1 NDUFAF4 NDUFAF8 NDUFB1 NDUFB3 NDUFB4 NDUFB5 NDUFB8 NDUFC2 NDUFS1 NDUFS3 NDUFS4 NDUFS5 NEIL3 NEK4 NFATC2 NFIA NFU1 NFYB NGDN NIFK NIPSNAP3A NIT1 NKAP NKAPL NKTR NLGN3 NMD3 NME1 NMRK1 NMT1 NNT NOC2L NOC3L NOL11 NOMO2 NOP53 NOP58 NOP9 NPIPB11 NPIPB4 NPM1 NPM3 NPRL2 NR2C2 NR2C2AP NSA2 NSD1 NSMCE1 NSMCE2 NSMCE4A NTSR1 NUDC NUDCD1 NUDT14 NUDT17 NUMA1 NUP188 NUP37 NUP43 NUP54 NUP93 NUS1 NXT2 OAT OBI1 OCIAD1 OCIAD2 ODAD3 ODF2 ODR4 OGDH OLA1 OLR1 ORC3 ORC5 OSBP OSER1 OSTC OSTM1 OTUD5 OXLD1 OXR1 OXTR P4HA1 PAF1 PAIP1 PAIP2 PAK1IP1 PAPSS1 PAPSS2 PAQR9 PARG PARK7 PARP10 PAXIP1 PC PCCA PCF11 PCGF1 PCGF6 PCMT1 PCMTD2 PCNP PCOLCE PDCD10 PDE5A PDE9A PDF PDIK1L PEX11B PEX16 PEX2 PFDN4 PFDN5 PGBD4 PHACTR2 PHAX PHB1 PHB2 PHF5A PHF8 PHOSPHO2 PHRF1 PI4KA PIAS4 PIBF1 PIGA PIGBOS1 PIGK PIK3R3 PITPNM1 PKM PKMYT1 PLA2G2C PLCB3 PLGRKT PLOD3 PLRG1 PMAIP1 PNPLA8 PNRC2 POC5 POLD4 POLE3 POLK POLR1F POLR2E POLR2K POLR2M POLR3GL POM121 POMC POMP POP4 POT1 POU2F1 POU5F1B POU5F2 PPAN PPCS PPIA PPIG PPIL1 PPIL2 PPIL3 PPIL4 PPIP5K2 PPM1B PPM1G PPM1L PPP1CA PPP1CB PPP1R2 PPP1R35 PPP1R8 PPP2CA PPP2R5D PPP4R2 PRADC1 PRCC PRDX1 PRDX4 PRELID3B PRICKLE3 PRKACB PRKAG1 PROSER1 PRPF38B PRPF40A PRPF8 PRRC2C PRSS1 PRSS53 PSENEN PSMA1 PSMA4 PSMA7 PSMB1 PSMB4 PSMC2 PSMC4 PSMC6 PSMD10 PSMD14 PTAR1 PTBP1 PTOV1 PTPN18 PTPN23 PTPN9 PTPRT PTRHD1 PUM1 PUM3 PURB PUS7L PYGB PYURF QRICH1 RAB6D RAB8B RABAC1 RABGGTA RABGGTB RACK1 RAD9A RAI1 RALA RAMAC RAN RANBP6 RAP1A RAP2C RAPGEF1 RAPH1 RARS1 RARS2 RB1CC1 RBAK RBBP8 RBM12 RBM12B RBM14-RBM4 RBM3 RBM39 RBM45 RBM7 RBMX RBMX2 RBP2 RBX1 RCHY1 RCN2 RDH13 RDH14 REEP3 REEP5 RELA RESF1 RFTN1 RGPD6 RGS13 RGS18 RHEB RHNO1 RHOA RHOBTB1 RHOT1 RIC1 RIDA RIF1 RLF RMC1 RMI1 RMP24 RNF139 RNF2 RNF20 RNF214 RNF7 RNMT ROR1 RPAP2 RPF2 RPL10 RPL10A RPL11 RPL12 RPL13 RPL13A RPL14 RPL15 RPL17 RPL18A RPL19 RPL21 RPL22 RPL22L1 RPL23 RPL23A RPL24 RPL26 RPL26L1 RPL27 RPL27A RPL29 RPL3 RPL30 RPL31 RPL32 RPL34 RPL35 RPL35A RPL36 RPL36AL RPL37A RPL39 RPL4 RPL41 RPL5 RPL6 RPL7 RPL9 RPLP0 RPLP1 RPP30 RPP40 RPS10 RPS12 RPS14 RPS15A RPS16 RPS17 RPS18 RPS19 RPS19BP1 RPS20 RPS21 RPS23 RPS24 RPS25 RPS27 RPS27A RPS3 RPS3A RPS5 RPS6 RPS7 RPS8 RPS9 RPSA RRP1 RSL1D1 RSL24D1 RSRC2 RTCA RTCB RTRAF RWDD1 RWDD3 RWDD4 RXYLT1 S100A12 S100A8 S100A9 SACS SAMD9 SAP130 SARAF SART1 SBDS SCCPDH SCOC SDF2 SDHAF4 SDHD SEC11A SEC11C SEC16A SEC24C SEC31A SEC61B SELENOF SELENOH SELENOK SELENOT SELENOW SEPSECS SERINC1 SERP1 SERPINA5 SERPINI1 SETD1A SETDB1 SETMAR SF3B1 SF3B2 SF3B4 SF3B5 SF3B6 SFR1 SFT2D2 SGK3 SGO2 SGSM3 SHLD3 SIGLEC15 SIK2 SIK3 SIKE1 SIN3A SINHCAF SIRT3 SIVA1 SKA3 SKIC8 SLA2 SLC10A5 SLC25A21 SLC25A22 SLC25A28 SLC25A46 SLC25A51 SLC27A1 SLC2A14 SLC30A6 SLC30A9 SLC35A4 SLC35B3 SLC35G5 SLC35H1 SLC38A4 SLC39A8 SLC45A2 SLC68A1 SLC6A2 SLC6A4 SLU7 SMARCA4 SMARCA5 SMARCC2 SMARCD3 SMARCE1 SMC6 SMG7 SMIM15 SMIM19 SMIM20 SMIM26 SMIM30 SMIM7 SMN1 SMN2 SMUG1 SMURF1 SNAPIN SNRNP200 SNRNP27 SNRNP40 SNRNP48 SNRPB2 SNRPD1 SNRPD2 SNRPE SNRPF SNRPG SNRPN SNX14 SNX16 SNX2 SNX4 SNX6 SOCS4 SON SPAG7 SPAG8 SPDL1 SPDYE18 SPHK1 SPHK2 SPTAN1 SRA1 SRC SRFBP1 SRGN SRI SRP14 SRP68 SRP72 SRP9 SRPRA SRPRB SRRM2 SRSF10 SRSF3 SRSF6 SS18L2 SSB SSR2 SSR3 ST6GALNAC6 STAG2 STIMATE STK24 STK36 STMN3 STT3B STUB1 STXBP3 SUB1 SUCLA2 SUCLG1 SUCO SUMF1 SUMO1 SUMO2 SUMO4 SUN2 SUPT5H SUPT6H SUZ12 SVIP SYNE1 SYNE2 SYNRG SYS1 SZT2 TAF11 TAF13 TAF1D TAF4 TAF6 TAF7 TAF9 TAS2R30 TASL TBC1D15 TBC1D22A TBC1D23 TBC1D5 TBCA TBCD TBCE TBK1 TCEA1 TCEAL8 TCHP TCOF1 TDRD9 TEFM TEKTIP1 TERF1 TEX22 TEX30 TFAM TFB2M TFCP2 TFIP11 TGDS THAP1 THAP12 THAP2 THAP3 THAP5 THAP6 THNSL1 THOC7 TIGD1 TIGD7 TIMCC TIMM17A TIMM22 TIMM8B TIMM9 TIMMDC1 TIPRL TKFC TM2D3 TM9SF3 TMA7 TMCO1 TMED2 TMEM101 TMEM123 TMEM126B TMEM128 TMEM138 TMEM141 TMEM144 TMEM14B TMEM150A TMEM167A TMEM167B TMEM187 TMEM216 TMEM218 TMEM256 TMEM59 TMEM70 TMEM94 TMEM9B TMSB10 TMSB4X TMTC3 TMX1 TMX3 TNFAIP8 TOB2 TOMM20 TOMM22 TOMM7 TOPORS TP53BP1 TP53BP2 TP53RK TPP1 TPRKB TPT1 TRA2A TRAF3IP2 TRAPPC10 TRAPPC2B TRAPPC4 TRAPPC6B TRAT1 TRIAP1 TRIM23 TRIM4 TRIP11 TRIP4 TRIR TRMO TRMT10A TRMT10C TRMT13 TRPT1 TRRAP TRUB1 TSC2 TSC22D1 TSHR TSHZ1 TSNAX TSTD1 TSTD2 TTC14 TTC32 TUBGCP2 TUBGCP4 TUG1 TUSC2 TVP23B TWF1 TXN TXN2 TXNDC11 TXNDC12 TXNDC9 TXNL1 TXNL4A TYW2 TYW3 U2SURP UBA2 UBA3 UBE2D2 UBE2E1 UBE2Q2 UBE2V2 UBL5 UBLCP1 UBN2 UBR4 UBR5 UBXN4 UFC1 UFD1 UFL1 UFM1 UFSP1 UGP2 UMPS UNC45A UQCC4 UQCR10 UQCR11 UQCRB UQCRC2 UQCRFS1 UQCRH UQCRQ UROS USP1 USP15 USP16 USP20 USP24 USP34 UTP18 UTP6 UTRN UXT VAMP4 VAMP7 VAMP8 VARS1 VASH1 VBP1 VCL VCP VDAC3 VGLL4 VKORC1 VPS11 VPS13D VPS25 VPS29 VPS37A VPS4A VPS50 VRK1 VSIG2 VTA1 VTI1A WASHC3 WASL WBP4 WDHD1 WDR33 WDR37 WDR48 WDR53 WDR5B WDR7 WDR75 WDR82 WDR89 WTAP XPC XRCC4 XRCC5 YAE1 YEATS2 YEATS4 YPEL5 ZBED11 ZBED3 ZBED5 ZBED8 ZBED8L ZBTB1 ZBTB14 ZBTB33 ZBTB35 ZBTB41 ZBTB6 ZC3H15 ZC3HC1 ZCCHC10 ZCCHC17 ZCCHC9 ZDBF2 ZDHHC15 ZDHHC17 ZDHHC20 ZFAND1 ZFAND6 ZFHX3 ZFP1 ZFP30 ZFP69B ZHX1 ZHX2 ZHX3 ZMAT2 ZMAT3 ZMAT4 ZMYM3 ZMYM5 ZMYND10 ZNF10 ZNF107 ZNF117 ZNF12 ZNF121 ZNF136 ZNF138 ZNF14 ZNF141 ZNF146 ZNF165 ZNF17 ZNF180 ZNF181 ZNF184 ZNF189 ZNF20 ZNF202 ZNF208 ZNF22 ZNF221 ZNF222 ZNF224 ZNF225 ZNF226 ZNF227 ZNF230 ZNF24 ZNF253 ZNF254 ZNF256 ZNF260 ZNF267 ZNF268 ZNF273 ZNF277 ZNF28 ZNF280D ZNF283 ZNF286A ZNF287 ZNF292 ZNF302 ZNF32 ZNF322 ZNF350 ZNF354A ZNF354B ZNF354C ZNF37A ZNF383 ZNF397 ZNF407 ZNF416 ZNF417 ZNF419 ZNF420 ZNF43 ZNF430 ZNF431 ZNF432 ZNF44 ZNF440 ZNF441 ZNF443 ZNF451 ZNF461 ZNF468 ZNF470 ZNF480 ZNF484 ZNF485 ZNF493 ZNF510 ZNF518B ZNF525 ZNF527 ZNF547 ZNF554 ZNF555 ZNF557 ZNF558 ZNF561 ZNF564 ZNF566 ZNF567 ZNF568 ZNF569 ZNF570 ZNF571 ZNF572 ZNF574 ZNF578 ZNF582 ZNF583 ZNF593 ZNF594 ZNF609 ZNF611 ZNF613 ZNF614 ZNF615 ZNF616 ZNF622 ZNF624 ZNF639 ZNF644 ZNF654 ZNF655 ZNF658 ZNF669 ZNF675 ZNF678 ZNF680 ZNF684 ZNF69 ZNF699 ZNF700 ZNF701 ZNF708 ZNF711 ZNF721 ZNF737 ZNF740 ZNF761 ZNF765 ZNF765-ZNF761 ZNF766 ZNF776 ZNF780A ZNF780B ZNF79 ZNF791 ZNF799 ZNF808 ZNF813 ZNF816 ZNF823 ZNF829 ZNF830 ZNF836 ZNF84 ZNF845 ZNF85 ZNF879 ZNF888 ZNF90 ZNF91 ZNF92 ZNF93 ZNG1B ZNHIT1 ZRANB2 ZSCAN26 ZSWIM8 ZSWIM9 ZUP1 ZWILCH

Column: 40203_2025_450_MOESM1_ESM.xlsx-S3-Unnamed_0
Genes (512): A3GALT2 ACER1 ACTR10 ADNP AFF2 AHCYL1 AIF1 AIFM1 AK6 ALKBH7 ANAPC15 ANKRD2 ANKRD20A1 ANXA1 AOPEP ARID2 ARL6IP1 ARPC1B ARPC3 AS3MT ATF4 ATP5F1C ATP5ME ATP5MF ATP5MG ATP5MJ ATP5PO ATP6V0C ATP6V0E1 ATP6V1D ATP6V1E1 ATP6V1G1 B2M B3GALNT2 BCL2A1 BDH2 BEX2 BIRC6 BLOC1S1 BLOC1S2 BORCS8-MEF2B BPI BRK1 BTBD19 BTBD9 BTF3 C12orf57 C14orf93 C19orf53 C1orf52 C7orf25 C8orf76 CABLES2 CALM2 CALML6 CAMLG CAMP CAPZA1 CAPZA2 CC2D2B CCNJ CD52 CD68 CDC42BPA CDH1 CDK5R1 CDYL CENPE CENPQ CEP250 CFDP1 CHCHD2 CHID1 CHMP5 CHRNA10 CIAO2A CIAO2B CKLF-CMTM1 CLIC1 CLINT1 CLOCK CLTB CMTM2 CNIH3 COA8 COL22A1 COMMD6 COMMD8 COX14 COX5B COX6A1 COX7A2 COX7B COX7C COXFA4 CPTP CR1L CREB3 CRISP3 CSTA CTNNB1 CTSG CTU1 CWC15 CXCR4 DBI DDX42 DDX49 DEFA1 DEFA3 DIAPH2 DNAJA1 DNAJC14 DNAJC6 DNM1L DNTTIP2 DPM1 DUT DYNLRB1 EAPP ECSIT EEF1A1 EEF1B2 EEF1D EEIG2 EIF3E EIF3I ELANE ELOB EMC6 EOLA1 ERAP1 ERCC6 ERGIC3 ERH ERMP1 ERO1B EVI2A EVPL EXOC4 FAM32A FAM3A FAU FGFR1OP2 FIS1 FKBP1B FLCN FLT3LG FTL FUNDC2 FZD9 GCNA GMFG GNE GPR52 GPX1 GSKIP GTF2B H2AC20 H2AC21 H4C12 H4C2 H4C3 H4C5 HAT1 HAUS1 HAUS4 HAX1 HBA1 HCFC1R1 HEATR1 HEBP1 HELZ HIGD1A HINFP HMGB1 HMGB2 HMMR HNRNPA3 HNRNPU HOXB3 HSP90AA1 HSPB1 HSPE1 IDH3B IFT20 IGBP1 IGHMBP2 IKZF2 IL2RG INO80B INO80C IRF9 ITPR2 JADE1 JMJD7 JTB KCNH2 KIAA1586 KIF14 KIF15 KIF18A KNL1 KPNA3 KRCC1 LAMB3 LATS1 LDHB LGALS8 LNPK LOC107986346 LOC124900388 LOC728392 LRR1 LSM1 LSM10 LSM3 LSM7 LTAP1 LTF LY6G6F LY96 MAD2L1BP MCM9 MCRIP1 MEF2B MIA MICOS13 MIIP MINAR1 MINPP1 MLF1 MOB2 MON2 MORC3 MRPL11 MRPL2 MRPL21 MRPL41 MRPL48 MRPL50 MRPS15 MRPS21 MRPS33 MSH5 MTLN MUC1 MYCBP2 MYL12A MYL12B MYL6 MYOCOS MZT2A MZT2B NAA10 NACA NAP1L4 NDUFA1 NDUFA11 NDUFA5 NDUFAF8 NDUFB3 NDUFB8 NDUFC2 NDUFS3 NDUFS5 NEIL3 NFKBID NFU1 NIFK NKTR NME1 NMT2 NNT NPIPB3 NPM3 NRXN3 NTAN1 NTPCR NUDT14 OCIAD2 OSBP OTULIN PAGE2B PAGR1 PAPSS1 PAQR9 PARK7 PAXIP1 PBRM1 PCCA PCNX4 PDCD10 PDF PEX16 PFDN2 PFDN4 PFDN5 PHACTR2 PHB1 PHF5A PHYKPL PIGQ PIK3R3 POLD4 POLR2F POLR3GL POMC PPAN PPCS PPDPF PPIA PPIG PPP1R35 PRDX1 PRDX5 PRKD3 PRR5 PSMA4 PSMD7 PSMD9 PTPN11 PTRHD1 PYURF RAB6D RABAC1 RACK1 RANBP17 RBBP8 RBX1 RCCD1 RCL1 RDH5 REV1 REV3L RGS10 RGS13 RHAG RHEB RIC1 RIDA RMI1 RNASEK RPL10 RPL10A RPL11 RPL12 RPL13 RPL13A RPL14 RPL18A RPL19 RPL21 RPL22L1 RPL23 RPL23A RPL24 RPL26 RPL26L1 RPL27 RPL27A RPL29 RPL3 RPL30 RPL31 RPL32 RPL34 RPL35 RPL35A RPL36AL RPL37A RPL39 RPL4 RPL41 RPL5 RPL6 RPL7 RPL9 RPLP1 RPS12 RPS14 RPS15A RPS16 RPS18 RPS19 RPS20 RPS21 RPS23 RPS24 RPS25 RPS27 RPS27A RPS3 RPS3A RPS5 RPS6 RPS7 RPS8 RPS9 RPSA RSL24D1 RUNDC3A S100A12 S100A8 S100A9 SAMD9 SEC11A SELENOK SERF2 SERPINI1 SETMAR SF3B6 SIRAL1 SIVA1 SKA3 SLC25A21 SLC25A26 SLC25A30 SLC2A14 SLC35B3 SLC35G5 SLC35H1 SLC5A3 SLC6A19 SLF2 SLFN11 SLU7 SMIM26 SMIM7 SNAPC3 SNRPD2 SNRPE SNX6 SOCS1 SOX6 SPMAP2L SRGN SRP14 SRP19 SSNA1 SSR2 ST6GALNAC6 SUCO SWT1 TAF7 TAS2R30 TCEANC TESC TEX22 TFCP2 THOC7 TIGD1 TMA7 TMEM187 TMEM216 TMEM59 TMEM70 TMEM86B TMEM9B TMSB10 TMSB4X TOMM7 TP53BP1 TPT1 TRAPPC2B TRIR TSPAN32 TSPAN7 TSR3 TTC19 TUBGCP4 TUSC2 TXN TXN2 TXNDC11 UBE2D2 UBL5 UFC1 UPK1A UQCR10 UQCR11 UQCRB UQCRH UTRN VCF2 VPS13C VPS13D VRK1 WDR33 WDR7 WDR89 YJEFN3 ZDHHC15 ZMAT2 ZMAT3 ZNF267 ZNF273 ZNF407 ZNF480 ZNF525 ZNF554 ZNF564 ZNF593 ZNF721 ZNF765 ZNF79 ZNF816 ZNF830 ZNF836 ZNF845 ZNHIT1 ZSCAN29

Column: 40203_2025_450_MOESM1_ESM.xlsx-S4-common_genes_expressed_across_all_timepoints
Genes (349): ACTR10 AFF2 AIF1 AIFM1 AK6 ALKBH7 ANAPC15 ANKRD20A1 ANXA1 ARID2 ARL6IP1 ARPC3 AS3MT ATF4 ATP5F1C ATP5ME ATP5MF ATP5MG ATP5MJ ATP5PO ATP6V0C ATP6V0E1 ATP6V1D ATP6V1E1 ATP6V1G1 B2M BCL2A1 BDH2 BEX2 BIRC6 BLOC1S1 BLOC1S2 BORCS8-MEF2B BPI BRK1 BTBD9 C12orf57 C19orf53 C1orf52 C7orf25 C8orf76 CABLES2 CALM2 CAMLG CAMP CAPZA1 CAPZA2 CC2D2B CCNJ CD52 CD68 CENPE CENPQ CEP250 CFDP1 CHCHD2 CHMP5 CIAO2A CIAO2B CKLF-CMTM1 CLIC1 CMTM2 COA8 COMMD6 COMMD8 COX14 COX6A1 COX7A2 COX7B COX7C COXFA4 CREB3 CRISP3 CSTA CTSG CWC15 CXCR4 DBI DEFA1 DNAJA1 DNAJC14 DNTTIP2 DPM1 DUT DYNLRB1 EAPP EEF1A1 EEF1B2 EEF1D EIF3E EIF3I EMC6 EOLA1 ERAP1 ERH ERMP1 EVI2A FAM32A FAU FGFR1OP2 FLT3LG GMFG GNE GPR52 GSKIP GTF2B H4C12 H4C2 H4C3 HAT1 HAUS1 HAX1 HEATR1 HELZ HIGD1A HINFP HMGB1 HMGB2 HMMR HOXB3 HSP90AA1 HSPE1 IDH3B IFT20 IGBP1 IKZF2 IL2RG INO80B INO80C JTB KIAA1586 KIF15 KIF18A KRCC1 LDHB LOC107986346 LRR1 LSM1 LSM3 LSM7 LTAP1 LY96 MAD2L1BP MCM9 MEF2B MIA MICOS13 MINPP1 MLF1 MORC3 MRPL11 MRPL2 MRPL21 MRPL48 MRPL50 MRPS15 MRPS21 MRPS33 MTLN MYL12A MYL12B MYL6 MYOCOS MZT2A MZT2B NACA NAP1L4 NDUFA1 NDUFA5 NDUFAF8 NDUFB3 NDUFB8 NDUFC2 NDUFS3 NDUFS5 NEIL3 NFU1 NIFK NKTR NME1 NPM3 NUDT14 OCIAD2 PARK7 PAXIP1 PCCA PDCD10 PDF PEX16 PFDN4 PFDN5 PHB1 PHF5A PIK3R3 POLD4 POLR3GL PPAN PPCS PPIA PPIG PRDX1 PSMA4 PTRHD1 PYURF RAB6D RABAC1 RACK1 RBBP8 RBX1 RGS13 RHEB RIC1 RIDA RMI1 RPL10 RPL10A RPL11 RPL12 RPL13 RPL13A RPL14 RPL18A RPL19 RPL21 RPL22L1 RPL23 RPL23A RPL24 RPL26 RPL26L1 RPL27 RPL27A RPL29 RPL3 RPL30 RPL31 RPL32 RPL34 RPL35 RPL35A RPL36AL RPL37A RPL39 RPL4 RPL41 RPL5 RPL6 RPL7 RPL9 RPLP1 RPS12 RPS14 RPS15A RPS16 RPS18 RPS19 RPS20 RPS21 RPS23 RPS24 RPS25 RPS27 RPS27A RPS3 RPS3A RPS5 RPS6 RPS7 RPS8 RPS9 RPSA RSL24D1 S100A12 S100A8 S100A9 SAMD9 SEC11A SELENOK SERPINI1 SETMAR SF3B6 SIVA1 SKA3 SLC2A14 SLC35B3 SLC35G5 SLC35H1 SLU7 SMIM26 SMIM7 SNRPD2 SNRPE SNX6 SRGN SRP14 SSR2 ST6GALNAC6 SUCO TAF7 TEX22 THOC7 TIGD1 TMA7 TMEM187 TMEM216 TMEM59 TMEM70 TMEM9B TMSB10 TMSB4X TOMM7 TP53BP1 TPT1 TRAPPC2B TRIR TUBGCP4 TUSC2 TXN TXN2 UBE2D2 UBL5 UFC1 UQCR10 UQCR11 UQCRB UQCRH VPS13D VRK1 WDR33 WDR7 WDR89 ZDHHC15 ZMAT2 ZNF267 ZNF273 ZNF407 ZNF480 ZNF525 ZNF554 ZNF564 ZNF593 ZNF721 ZNF765 ZNF79 ZNF816 ZNF830 ZNF836 ZNF845 ZNHIT1
